Paper: PMC9000134 (part 2 of 4)
Source: Rummagene, which extracts columns of genes from supplementary tables. Genes are given as human symbols even where the study used another organism, and not in the table's order.

Column: pcbi.1010013.s005.xlsx-B_Lit-SI_ppi_classifications-Gene_1; pcbi.1010013.s009.xlsx-B_Lit-SI_Illumina_expr_diff-Gene_1; pcbi.1010013.s009.xlsx-D_Lit-SI_Fantom5_expr_diff-Gene_1; pcbi.1010013.s008.xlsx-B_Lit-SI_GEO_expr_diff-Gene_1; pcbi.1010013.s001.xlsx-B_Lit-SI-Gene_1; and 2 more
Caption: in Y2H-SI and 66% of PPIs in Lit-SI are considered to be weak interactions (**S5 Data**)  PPI classifications.(A) Y2H-SI. (B) Lit-SI.(XLSX)  Click here for additional data file
Genes (2200): AANAT, ABCD3, ABCG8, ABI1, ABI2, ABL1, ABL2, ABRAXAS2, ACBD3, ACD, ACTB, ACTG1, ACTL6A, ACTN1, ACTN3, ACTN4, ACTR2, ACY3, ADGRL3, ADORA1, ADORA2A, ADORA2B, ADRA1A, ADRA1B, ADRA1D, ADRA2B, ADRA2C, ADRB2, ADRM1, AEBP2, AFF1, AFF4, AGFG1, AGO2, AGO4, AGT, AIMP1, AIMP2, AKR7A3, AKT1, AKT1S1, ALDH1A1, ALDOA, ALKBH8, ALOX12B, AMOT, ANAPC1, ANAPC10, ANAPC13, ANAPC15, ANAPC16, ANAPC2, ANAPC5, ANG, ANGPT2, ANKHD1, ANKRD28, ANKS6, AP1B1, AP1M1, AP1M2, AP1S2, AP2M1, AP3M1, AP4E1, AP4M1, APAF1, APC, APLNR, APLP1, APOH, APP, APPL2, AQP6, AQR, ARAF, ARF1, ARF6, ARFGEF1, ARFIP2, ARHGAP1, ARHGDIA, ARHGDIB, ARHGEF1, ARHGEF19, ARHGEF2, ARHGEF7, ARIH2, ARL16, ARL2, ARL3, ARL6, ARNT, ARPC1A, ARPC1B, ARPC3, ARPC4, ARR3, ARRB1, ARRB2, ASAP1, ASAP2, ASB15, ASCL4, ASF1A, ASF1B, ASH2L, ASPSCR1, ATF2, ATF3, ATF4, ATG101, ATG3, ATG4B, ATG5, ATG7, ATL3, ATP1B1, ATP5F1A, ATP5F1B, ATP5F1E, ATP5PB, ATP6V1C2, ATP6V1D, ATP6V1E2, ATP7B, ATP8A1, ATP8A2, ATP8B1, ATP8B2, ATP8B4, ATRX, AURKA, AURKB, AURKC, AVPR1A, AXIN1, AZI2, AZIN1, B2M, BABAM1, BABAM2, BACH2, BAD, BAG2, BAG3, BAG4, BAG5, BAIAP2, BAK1, BATF, BAX, BBIP1, BBS1, BBS2, BBS4, BBS5, BBS9, BCAR1, BCAR3, BCAS2, BCKDHA, BCL10, BCL2, BCL2L1, BCL2L11, BCL2L2, BCL9, BDNF, BECN1, BFAR, BID, BIN2, BIRC2, BIRC3, BIRC5, BMAL1, BMAL2, BMF, BMI1, BMP1, BMP2, BMP4, BMPR1A, BMPR1B, BNIP3L, BOC, BOLA1, BOLL, BPGM, BRAF, BRCA1, BRCA2, BRCC3, BRF1, BRIX1, BRK1, BTBD2, BTBD3, BTG2, BTRC, BUB1, BUB1B, BUD23, C1QA, C1QTNF8, C1QTNF9B, C1R, C3, CAB39, CACNA1I, CACNB3, CALCOCO1, CALCOCO2, CALCRL, CALR, CAMK2A, CAMK2B, CAMK2D, CAND1, CANX, CAP2, CAPN1, CAPN2, CAPZA2, CARD18, CASC3, CASP10, CASP3, CASP6, CASP7, CASP8, CASP9, CATSPER2, CAVIN1, CAVIN2, CBR3, CBX1, CBX3, CBX5, CBX7, CBX8, CCL13, CCL17, CCL21, CCL26, CCL5, CCL8, CCNA1, CCNA2, CCNB1, CCNB2, CCNC, CCND1, CCND2, CCND3, CCNE2, CCNI, CCNK, CCR3, CCR5, CCT4, CCT7, CD1A, CD1B, CD200, CD244, CD274, CD2BP2, CD47, CD74, CDC16, CDC20, CDC23, CDC25C, CDC27, CDC37, CDC37L1, CDC40, CDC42, CDC45, CDC50B, CDC5L, CDC6, CDCA8, CDH2, CDH5, CDK1, CDK13, CDK14, CDK18, CDK19, CDK2, CDK3, CDK4, CDK5, CDK5R1, CDK6, CDK7, CDK8, CDK9, CDKN1A, CDKN1B, CDKN2B, CDKN2D, CDON, CDT1, CEACAM6, CEBPA, CEBPB, CEBPD, CEBPG, CELF5, CENPA, CENPS, CFH, CFL1, CHAF1B, CHD4, CHD7, CHEK2, CHFR, CHM, CHMP1B, CHMP3, CHMP4A, CHMP4B, CHMP5, CHMP6, CHN1, CHN2, CHRM3, CHRM4, CHRNA5, CHRNA7, CHUK, CIC, CIRBP, CITED2, CKMT1B, CKS1B, CKS2, CLEC12A, CLIP1, CLK3, CLNK, CLTA, CNKSR1, CNNM1, CNNM3, CNOT1, CNOT3, CNOT6, CNOT6L, CNOT7, CNOT8, CNR1, CNR2, CNTN1, COL4A1, COL5A1, COPB1, COPG1, COPS3, COPS4, COPS5, COPS6, COPS7B, COPS8, CORO1C, COX5A, COX6B1, COXFA4, COXFA4L3, CPLX1, CPSF3, CPSF6, CPSF7, CRADD, CRBN, CREB1, CREB3L3, CREBBP, CRHR1, CRK, CRKL, CRP, CRTC1, CRTC2, CRX, CRYAB, CRYBA1, CRYBA4, CRYBB2, CSF1R, CSF2, CSF2RB, CSK, CSNK2A1, CSNK2A2, CTBP1, CTDP1, CTLA4, CTNNB1, CTNNBIP1, CTPS2, CUL1, CUL2, CUL3, CUL4A, CUL4B, CUL5, CWC22, CXCL10, CXCR4, CXCR5, CYCS, CYSLTR1, CYTH1, CYTH4, DAXX, DBF4, DCAF1, DCC, DCP1A, DCP1B, DCTN1, DCTN2, DCUN1D1, DDB1, DDX17, DDX19B, DDX39A, DDX56, DENR, DES, DFFA, DGCR8, DHX15, DHX16, DIABLO, DICER1, DIS3, DIS3L, DKC1, DLD, DLST, DNAJA2, DNAJB11, DNAJB6, DNAJC15, DNAJC7, DNAL4, DNMT1, DOCK2, DOT1L, DPF1, DPF2, DPH3, DPY30, DPYSL2, DPYSL3, DPYSL5, DRAP1, DRD1, DRD4, DSC1, DSN1, DSTN, DUSP10, DVL1, DVL2, DVL3, DYNC2I1, DYNC2I2, DYNLL1, DYNLL2, DYNLRB1, DYNLRB2, DYNLT1, DYNLT2B, DYNLT3, DYRK2, DZIP3, E2F1, E2F2, E2F3, E2F4, ECI2, EDC3, EDNRA, EDNRB, EEA1, EED, EEF1B2, EEF1G, EFNA2, EFNA5, EFNB2, EFNB3, EFS, EGFR, EHMT1, EHMT2, EIF1AX, EIF2AK2, EIF2B1, EIF2B2, EIF2S1, EIF2S3, EIF3A, EIF3B, EIF3E, EIF3F, EIF3H, EIF3I, EIF3L, EIF3M, EIF4A1, EIF4A2, EIF4A3, EIF4E, EIF4E1B, EIF4EBP2, EIF4ENIF1, EIF4G1, EIF4G2, EIF4G3, ELF2, ELL2, ELMO1, ELOB, ELOC, ELP3, EMD, EME1, EME2, EMSY, ENAH, EP300, EPAS1, EPC1, EPHA2, EPHA4, EPO, EPRS1, EPS15, ERBB2, ERBB4, ERCC1, ERCC2, ERCC3, ERGIC3, ERI1, ESR1, ESRRG, ESYT1, ESYT2, ETF1, ETFA, EXOC2, EXOSC1, EXOSC10, EXOSC2, EXOSC3, EXOSC4, EXOSC5, EXOSC7, EXOSC8, EXOSC9, EYA1, EZH1, EZH2, EZR, F13B, F7, FAAP24, FAF1, FAM20C, FANCD2, FARSB, FAS, FASLG, FBL, FBLIM1, FBLN5, FBP2, FBXL12, FBXL15, FBXL3, FBXL6, FBXO27, FBXO4, FBXO44, FBXW11, FBXW4, FBXW7, FBXW8, FBXW9, FCGR1A, FEN1, FERD3L, FFAR2, FGA, FGF1, FGF2, FGF23, FGFR1, FGFR2, FGFR3, FHL3, FKBP1A, FKBP8, FLT1, FN1, FNIP1, FNTB, FOS, FOSB, FOSL1, FOSL2, FOXA3, FOXC1, FOXD4, FOXH1, FOXK1, FOXO1, FOXO3, FOXP1, FOXP3, FOXP4, FSHB, FUS, FYCO1, FYN, FZD8, FZR1, GABARAP, GABARAPL1, GABARAPL2, GABBR2, GABPA, GABPB2, GAK, GATAD2A, GATB, GCC2, GCG, GCK, GDF5, GDI1, GDI2, GEMIN2, GEMIN5, GEMIN6, GET4, GFAP, GFRA3, GGA1, GGA2, GGA3, GHR, GIGYF1, GIMAP2, GINS1, GINS3, GINS4, GIP, GIT1, GIT2, GJA5, GJA8, GJB1, GLMN, GLRX3, GLRX5, GMIP, GMNN, GMPPA, GNA13, GNAI1, GNAI2, GNAI3, GNG2, GOLGA2, GON7, GP1BA, GP9, GPN1, GPR18, GPR39, GPS1, GPSM2, GRAP2, GRB10, GRB2, GRK2, GRPEL1, GSK3A, GSK3B, GSPT2, GSTA4, GSTA5, GSTM3, GSTM4, GSTM5, GTF2A1, GTF2A2, GTF2E1, GTF2F2, GTF2H1, GTF2H2C_2, GTF2H4, GTF2H5, GUCY1B1, H2AB3, H2AC8, H2AX, H2AZ1, H3-3B, H3-5, H3C12, H3C13, HACE1, HBA2, HBB, HBD, HBEGF, HBG2, HBQ1, HBS1L, HBZ, HDAC1, HDAC2, HDAC4, HDGF, HEBP2, HESX1, HEXB, HEXIM1, HFE, HGS, HIF1A, HIF1AN, HJURP, HLA-A, HLA-B, HLA-C, HLA-DMA, HLA-DQB1, HLA-DRB1, HLA-DRB3, HLA-E, HLA-F, HLA-G, HNF1A, HNRNPA1, HNRNPCL1, HNRNPCL2, HNRNPD, HNRNPH1, HNRNPM, HOMER3, HOOK1, HOXA1, HOXA5, HOXB2, HOXC8, HOXD3, HOXD4, HRAS, HSD17B11, HSF1, HSH2D, HSP90AA1, HSPA1A, HSPA2, HSPA4, HSPA5, HSPA8, HSPB1, HSPB2, HSPB7, HSPB8, HSPBP1, HTR1A, HTR2A, HTR2B, HTR2C, HTR3B, HTR3C, HTR3D, HTR4, HUS1, HYCC1, HYCC2, HYPK, ID1, ID3, IDH3A, IFIT1, IFIT2, IFIT3, IFNA21, IFNG, IFT22, IFT25, IFT46, IFT70A, IFT74, IGBP1, IGF1, IGF1R, IGF2BP1, IGF2BP3, IGFBP1, IK, IKBKB, IKBKE, IKBKG, IKZF1, IKZF3, IL10RA, IL10RB, IL12A, IL12B, IL13RA1, IL13RA2, IL15RA, IL18R1, IL1RAP, IL2, IL20RA, IL20RB, IL22, IL2RB, IL2RG, IL33R, IL4R, IL5, IL6, IL6R, IL6ST, IL7, ILF2, ILK, IMPA1, INKA1, INPPL1, INSR, INTS3, INTS9, IPO13, IQGAP1, IRAK1, IRAK2, IRAK3, IRAK4, IRF6, IRF9, ISG15, ISX, ITGA2, ITGA2B, ITGA4, ITGA5, ITGAL, ITGAV, ITGB2, ITGB3, ITGB4, ITGB5, ITGB6, ITGB7, IVD, JAK2, JAM3, JDP2, JUN, JUNB, JUND, JUP, KANK2, KAT2B, KATNAL1, KATNBL1, KBTBD7, KCNA1, KCNA3, KCND2, KCND3, KCNIP2, KCNJ10, KCNJ15, KCNJ18, KCTD1, KCTD10, KCTD13, KDM1A, KDM2A, KDM2B, KDR, KEAP1, KHDRBS1, KHDRBS2, KHNYN, KIF13B, KIF3A, KIF3C, KIR2DL1, KIR2DL3, KIR3DL2, KISS1R, KITLG, KLC1, KLF10, KLHL12, KLHL13, KLHL20, KLHL24, KLHL3, KLHL5, KLRC1, KLRG1, KLRK1, KMT2A, KMT2B, KMT2C, KNL1, KPNA2, KPNA3, KPNA4, KPNA6, KPNB1, KRIT1, KRR1, KRT13, KRT14, KRT15, KRT16, KRT17, KRT18, KRT19, KRT2, KRT20, KRT24, KRT25, KRT26, KRT27, KRT28, KRT3, KRT31, KRT32, KRT33B, KRT34, KRT35, KRT37, KRT38, KRT39, KRT4, KRT40, KRT5, KRT6A, KRT6B, KRT6C, KRT71, KRT72, KRT75, KRT76, KRT79, KRT8, KRT80, KRT81, KRT83, KRT86, KSR2, L3MBTL3, LAGE3, LAMTOR1, LAMTOR2, LAMTOR4, LAMTOR5, LATS1, LCK, LDB1, LDHB, LDLR, LEMD3, LHX2, LHX4, LHX6, LHX8, LIG3, LIG4, LILRB1, LILRB2, LIMS1, LIN7A, LIN9, LMAN1, LMNA, LMNB2, LMO1, LMO2, LMO4, LNX1, LNX2, LRCH3, LRP6, LRPAP1, LRRC32, LRRC4, LRRC40, LRRC8B, LRRC8C, LRRC8D, LRRC8E, LRSAM1, LSAMP, LSM10, LSM2, LSM3, LSM4, LSM5, LSM6, LSM7, LSM8, LTV1, LY86, LYN, LYRM4, MAD1L1, MAD2L1, MAD2L2, MAFB, MAGOH, MAGOHB, MAOA, MAP1LC3A, MAP1LC3B, MAP1LC3C, MAP2K1, MAP2K2, MAP2K3, MAP2K5, MAP2K6, MAP3K1, MAP3K3, MAP3K4, MAP3K5, MAP4K1, MAP4K2, MAPK1, MAPK11, MAPK14, MAPK3, MAPK6, MAPK7, MAPK9, MAPKAPK2, MAPKAPK3, MAPRE1, MAPRE3, MAT2A, MAT2B, MAVS, MAX, MBD3, MCCC2, MCIDAS, MCL1, MCM2, MCM3, MCM4, MCM5, MCM6, MCM7, MDM4, MECP2, MED10, MEF2A, MEFV, MEIS1, MEOX1, MEOX2, MET, METTL3, MEX3B, MFAP1, MFN1, MICA, MICALL1, MICALL2, MID1, MIP, MIS12, MKKS, MKNK1, MLH1, MLLT10, MLLT3, MLPH, MMP14, MMP2, MMP9, MNAT1, MND1, MOB1A, MOB1B, MPP7, MPZL3, MRGBP, MRPL38, MRPL50, MRPL54, MRPL9, MRPS27, MSH2, MSH3, MSH5, MSN, MST1R, MSTN, MSX2, MT-CO1, MT-CO2, MTA1, MTA2, MTA3, MTDH, MTF2, MTMR12, MTMR8, MTMR9, MTNR1A, MTNR1B, MTOR, MTREX, MXI1, MYBL2, MYBPC1, MYBPC2, MYC, MYCN, MYD88, MYH9, MYLK2, MYO10, MYO18A, MYO19, MYO1E, MYRIP, NAA15, NAA50, NABP1, NABP2, NAE1, NAP1L2, NAP1L3, NAPB, NBR1, NCAPG, NCBP1, NCBP2, NCF1, NCF2, NCF4, NCK1, NCK2, NCKAP1, NCOA1, NCOR1, NCOR2, NCR3LG1, NCSTN, NDEL1, NDP, NDUFA12, NDUFA2, NDUFA6, NDUFA9, NDUFAB1, NDUFS2, NDUFS3, NDUFS4, NDUFS6, NDUFS7, NDUFV1, NECTIN1, NECTIN2, NECTIN3, NECTIN4, NEDD8, NEFL, NEK1, NEK2, NEK7, NEK8, NEK9, NELFA, NEO1, NES, NEUROG1, NFATC1, NFKB1, NFKB2, NFKBIA, NFKBIB, NFKBID, NFKBIE, NFYA, NFYB, NFYC, NGF, NGLY1, NHERF2, NIFK, NIPSNAP2, NKX3-1, NLRP1, NLRP3, NME1, NME3, NME4, NOB1, NOG, NOP56, NOP58, NOTCH1, NOTO, NOVA1, NPC1, NPHP3, NPM1, NPM3, NPRL2, NPRL3, NR1H3, NR5A1, NRAS, NRG1, NRP1, NSF, NSFL1C, NSMCE1, NTM, NTN1, NTN3, NTNG1, NTNG2, NTRK1, NTRK2, NTSR1, NUBP2, NUF2, NUP107, NUP37, NUP50, NUP54, NUP62, NXF3, NXT1, OAZ1, OAZ3, OCRL, OPRK1, OPTN, ORAI3, ORC1, ORC2, ORC3, ORC4, ORC5, OSGEP, OSMR, OTUB1, OXCT1, OXSR1, OXTR, P4HB, PABPC1, PACSIN1, PACSIN3, PAFAH1B1, PAFAH1B3, PAIP1, PAIP2, PAK1, PAK2, PAK3, PAK5, PAN2, PAN3, PARD3, PARD6A, PARD6B, PARD6G, PARVA, PARVB, PARVG, PAX6, PBK, PBRM1, PBX1, PBX2, PBX4, PCBD1, PCBP2, PCCB, PCGF1, PCGF2, PCGF3, PCNA, PCOLCE, PDCD1, PDCD4, PDCD6, PDE6D, PDGFRB, PDHA1, PDHB, PDIA3, PDK1, PDK3, PDLIM5, PDLIM7, PDPK1, PEF1, PES1, PEX1, PEX19, PF4, PF4V1, PFDN2, PFDN4, PFDN5, PFKFB3, PFKFB4, PFKL, PGBD1, PGF, PGGT1B, PGRMC2, PHC1, PHC2, PHF12, PHF19, PHLPP1, PIAS1, PIAS2, PIAS4, PIK3C3, PIK3CA, PIK3CB, PIK3CD, PIK3R1, PIK3R2, PIK3R3, PKD2, PKIA, PKMYT1, PKNOX1, PKNOX2, PLAGL2, PLAU, PLCG1, PLEKHG4B, PLK3, PLK4, PLXNB1, PLXNB2, PLXNC1, PLXND1, PMAIP1, PNRC2, POGZ, POLA1, POLD1, POLD3, POLD4, POLE2, POLE3, POLG2, POLR1A, POLR1B, POLR1C, POLR2A, POLR2C, POLR2E, POLR2F, POLR2G, POLR2J3, POP4, POP7, POU3F2, POU6F2, PPARD, PPARG, PPARGC1A, PPBP, PPIL1, PPME1, PPP1CA, PPP1CB, PPP1CC, PPP1R12A, PPP1R13B, PPP1R13L, PPP1R15B, PPP1R16B, PPP1R2, PPP1R2B, PPP1R3B, PPP1R7, PPP1R8, PPP1R9B, PPP2CA, PPP2CB, PPP2R1A, PPP2R1B, PPP2R2A, PPP2R2B, PPP2R2C, PPP2R2D, PPP2R5A, PPP2R5C, PPP2R5D, PPP2R5E, PPP3CC, PPP3R1, PPP4C, PPP4R1, PPP5C, PRDM14, PRDM5, PRDX1, PRDX2, PRDX4, PRIM1, PRIMPOL, PRKAA1, PRKAA2, PRKAB1, PRKAB2, PRKACA, PRKACB, PRKAG1, PRKAG2, PRKAG3, PRKAR1A, PRKAR2B, PRKCA, PRKCB, PRKCE, PRKCI, PRKCZ, PRMT1, PROP1, PRPF4, PRPF6, PRPF8, PRPH, PRPS1, PRPS2, PRPSAP1, PRTFDC1, PSEN1, PSMA1, PSMA2, PSMA3, PSMA4, PSMA5, PSMA6, PSMA7, PSMB10, PSMB2, PSMB3, PSMB4, PSMB5, PSMB6, PSMB7, PSMB9, PSMC1, PSMC2, PSMC3, PSMC4, PSMC5, PSMC6, PSMD10, PSMD11, PSMD12, PSMD14, PSMD2, PSMD4, PSMD7, PSMD9, PSME2, PSPC1, PTGES3, PTH1R, PTK2B, PTP4A1, PTP4A2, PTPN6, PTPRS, PTPRT, PUF60, PXN, PYDC1, PYDC2, PYGL, PYGM, PYGO1, PYGO2, PYM1, RAB10, RAB11A, RAB11B, RAB11FIP1, RAB11FIP5, RAB12, RAB19, RAB1A, RAB1B, RAB24, RAB25, RAB27B, RAB3A, RAB3C, RAB3D, RAB3IL1, RAB3IP, RAB4A, RAB5A, RAB7A, RAB8A, RAB9A, RABEP1, RABGGTB, RABIF, RAC1, RAC2, RAC3, RACK1, RAD18, RAD23A, RAD23B, RAD51, RAD51B, RAD51C, RAD51D, RAD9A, RAE1, RAET1L, RAF1, RALB, RALBP1, RALGDS, RAMAC, RAMP1, RAN, RANBP1, RANBP10, RANBP2, RANGAP1, RAP1A, RAP1B, RAP1GDS1, RARA, RARG, RARS1, RASAL3, RASSF5, RB1, RBAK, RBBP4, RBBP5, RBBP7, RBCK1, RBFOX2, RBL2, RBM3, RBM39, RBM7, RBM8A, RBMX, RBMX2, RBMY1J, RBP4, RBPJ, RBSN, RBX1, RCC1, RCOR1, RDX, RELA, RET, RFC1, RFC4, RFX5, RGPD6, RHOA, RHOC, RHOJ, RHOQ, RHOU, RHOV, RHOXF2, RICTOR, RILPL1, RING1, RIPK1, RIPK3, RIT1, RIT2, RMI1, RNASE1, RNASEH2B, RND2, RND3, RNF11, RNF111, RNF113A, RNF114, RNF115, RNF125, RNF126, RNF13, RNF144B, RNF167, RNF181, RNF19B, RNF2, RNF25, RNF4, RNF43, RNF7, ROBO1, RPA1, RPA2, RPAP3, RPGR, RPL11, RPLP2, RPP25, RPP30, RPRD1B, RPS14, RPS27A, RPS6KA1, RPS6KA3, RPS6KB1, RPSA, RPTOR, RRAGA, RRAGB, RRAGC, RRAGD, RRAS2, RRM2, RRP1B, RRS1, RUNX1, RUSC2, RUVBL1, RUVBL2, RWDD3, RXRA, RXRB, RXRG, RYBP, S100A1, S100A10, S100A11, S100A14, S100A16, S100A2, S100A3, S100A4, S100A7, S100A9, S100B, S100P, S100Z, SAE1, SAT2, SCAND1, SCML2, SCNN1A, SCRIB, SDHB, SEC13, SEC23A, SEC23B, SEH1L, SEMA3E, SENP2, SEPTIN1, SEPTIN11, SEPTIN12, SEPTIN2, SEPTIN3, SEPTIN4, SEPTIN5, SEPTIN6, SEPTIN7, SEPTIN9, SERPINC1, SETD1A, SF1, SF3A1, SF3A3, SF3B1, SF3B2, SFMBT1, SFMBT2, SFN, SFPQ, SFRP1, SGO1, SGTB, SH2B1, SH2B3, SH2D1A, SH2D1B, SH3BP5L, SH3GL1, SH3GL2, SH3GL3, SH3GLB1, SH3KBP1, SH3YL1, SHANK2, SHARPIN, SHC1, SHC2, SHC4, SHD, SHH, SHOC2, SIKE1, SIN3A, SIX1, SKA1, SKA2, SKA3, SKI, SKIL, SKP1, SKP2, SLC15A4, SLC7A5, SLMAP, SMAD1, SMAD2, SMAD3, SMAD4, SMAD9, SMARCA4, SMARCA5, SMARCB1, SMARCC1, SMC2, SMC3, SMG9, SNAI1, SNAP23, SNAP29, SNF8, SNIP1, SNRNP40, SNRNP70, SNRPA, SNRPB, SNRPB2, SNRPD1, SNRPD2, SNRPD3, SNRPE, SNRPF, SNRPG, SNUPN, SNW1, SNX1, SNX2, SNX30, SNX32, SNX4, SNX5, SNX6, SNX9, SOCS1, SOCS2, SOCS3, SOD1, SORBS2, SORCS3, SOS1, SOX2, SP1, SP4, SPAG9, SPC25, SPDYA, SPEN, SPOP, SPRY2, SPSB1, SPTLC3, SRC, SRP9, SRPK1, SRPK2, SRPRA, SRSF1, SRSF10, SRSF2, SRSF3, SRSF4, SRSF6, SRSF7, SRSF9, SSBP3, SSTR3, STAG1, STAG2, STAM2, STAT1, STAU1, STIM1, STING1, STK11, STK24, STK25, STK26, STK3, STK38L, STK4, STN1, STOM, STRADA, STRN3, STRN4, STT3B, STX11, STX12, STX16, STX19, STX1A, STX1B, STX3, STX4, STX6, STX7, STXBP1, STXBP5L, SULT1B1, SULT1C3, SULT2A1, SULT2B1, SUMO1, SUMO2, SUMO3, SUPT16H, SUPT5H, SUV39H1, SYK, SYT2, SYTL1, SYTL3, SYTL4, TAB1, TADA2A, TAF1, TAF10, TAF11, TAF5, TAF6L, TAF9, TAL1, TAL2, TAP1, TARBP2, TARDBP, TARS3, TAX1BP1, TBP, TBX15, TBX19, TBX22, TCEA1, TCF12, TCF3, TCF4, TCP1, TEAD2, TEAD3, TEAD4, TERF1, TERF2IP, TESC, TESK1, TF, TFDP1, TFDP2, TFEB, TGFB3, TGFBR1, TGFBR2, TIA1, TIGIT, TIMM10B, TIMM9, TINF2, TIPRL, TIRAP, TJP3, TLR10, TLR2, TLR3, TLR4, TLR6, TLX1, TMED7, TNF, TNFRSF11A, TNFRSF4, TNFRSF6B, TNFSF10, TNFSF11, TNFSF13B, TNFSF14, TNIP3, TNKS2, TNNC1, TNNC2, TNNI1, TNPO1, TNRC6C, TOM1, TP53, TP53BP1, TP53BP2, TP63, TP73, TPCN2, TPM1, TPM3, TRA2A, TRA2B, TRADD, TRAF1, TRAF2, TRAF3, TRAF3IP3, TRAF5, TRAF6, TRAPPC1, TRAPPC3, TRAPPC4, TRAPPC6A, TRIAP1, TRIB1, TRIB3, TRIM11, TRIM17, TRIM21, TRIM23, TRIM24, TRIM27, TRIM3, TRIM31, TRIM33, TRIM39, TRIM50, TRIM59, TRIM62, TRIM8, TRIP13, TRMT112, TRMT6, TRPV5, TSN, TUBA1A, TUBA1B, TUBA1C, TUBG2, TUBGCP2, TUBGCP3, TWIST2, TXK, TXN, U2AF2, UBA1, UBA2, UBA3, UBA5, UBA52, UBB, UBC, UBE2B, UBE2D1, UBE2D2, UBE2D3, UBE2D4, UBE2E1, UBE2E2, UBE2E3, UBE2G2, UBE2I, UBE2K, UBE2L3, UBE2L6, UBE2N, UBE2T, UBE2U, UBE2V1, UBE2V2, UBE2W, UBE2Z, UBL4A, UBQLN1, UBQLN2, UBQLN4, UBTD1, UBTD2, UBXN2A, UBXN6, UBXN7, UBXN8, UCHL5, UIMC1, ULBP1, ULBP2, ULK1, ULK2, UNC119, UPF1, UPF2, UPF3B, UQCRC1, UQCRC2, USF1, USH1G, USP1, USP11, USP12, USP14, USP17L30, USP18, USP46, USP7, UTP4, UVRAG, VAMP2, VAMP3, VAMP4, VAMP5, VAMP8, VAPA, VAPB, VBP1, VCP, VDAC1, VDAC2, VDR, VEGFC, VENTX, VGLL1, VGLL2, VGLL4, VHL, VIM, VLDLR, VPS16, VPS25, VPS26A, VPS26B, VPS28, VPS29, VPS36, VTI1B, WASF1, WASF2, WASL, WBP4, WDR12, WDR20, WDR24, WDR4, WDR48, WDR5, WDR59, WDR77, WDR82, WNT3, WWP2, WWTR1, XAB2, XIAP, XRCC2, XRCC3, XRCC4, XRCC5, XRCC6, YAP1, YBX1, YES1, YWHAB, YWHAE, YWHAG, YWHAH, YWHAQ, YWHAZ, ZAP70, ZBTB1, ZBTB10, ZBTB18, ZBTB2, ZBTB24, ZBTB26, ZBTB34, ZBTB42, ZBTB47, ZBTB48, ZBTB5, ZBTB6, ZBTB7B, ZBTB8A, ZBTB9, ZFYVE9, ZHX2, ZKSCAN3, ZKSCAN4, ZKSCAN7, ZMYND8, ZNF101, ZNF121, ZNF165, ZNF175, ZNF19, ZNF20, ZNF202, ZNF212, ZNF213, ZNF24, ZNF260, ZNF263, ZNF275, ZNF286A, ZNF317, ZNF329, ZNF343, ZNF383, ZNF394, ZNF397, ZNF408, ZNF417, ZNF426, ZNF436, ZNF438, ZNF446, ZNF449, ZNF451, ZNF473, ZNF483, ZNF485, ZNF496, ZNF526, ZNF547, ZNF552, ZNF57, ZNF572, ZNF587, ZNF620, ZNF639, ZNF655, ZNF660, ZNF71, ZNF76, ZNF768, ZNF774, ZNF79, ZNF792, ZNF8, ZNF835, ZNF837, ZNHIT3, ZNRF1, ZNRF3, ZSCAN12, ZSCAN16, ZSCAN18, ZSCAN21, ZSCAN22, ZSCAN23, ZSCAN30, ZSCAN32, ZSCAN9, ZXDC
